Paper: PMC13316068
Gene lists read by software from the paper's tables and supplementary files (Rummagene). Names were converted to human gene symbols, whatever the organism studied; row order is not kept.

Column: 41467_2026_72237_MOESM2_ESM.xlsx-Lipidated_proteins-Unnamed_1
Genes (693): CCDC22, ADRM1, LSR, RFC2, EPHX1, GNA11, RPS15, ARHGAP1, PEF1, ATP2A2, EIF3G, MGMT, TMBIM1, SLC25A13, UBE2G2, ARL15, KLC1, SFXN4, ADPRS, CASP7, SNRPE, UNC119B, B4GAT1, PLLP, ST6GAL1, ZFPL1, KIAA2013, ATP6V1C1, UBE2Z, MAGT1, CD63, MRPL48, OGFR, POLDIP3, STARD10, NHP2, DCPS, UNC45A, IPO4, ARL6IP1, NSUN2, CTNNA1, ALDH6A1, XPO7, RBM17, CLPB, CDKN2AIP, SRPK1, ECPAS, PCNT, TTLL12, DUSP3, SLC5A6, CCAR2, ZDHHC7, ATXN2L, FRAS1, SMU1, TMX2, SORT1, MVD, ITGA6, SPRY2, NOB1, SPRY1, CTSC, MTX1, DDX47, RFC4, NUDT8, ABI1, FN3KRP, CNPY3, MRPL44, GLDC, ITM2B, RSL24D1, TSPAN6, AP2A1, MT-CO2, METTL5, RTN3, AUH, PTRH2, NRAS, COX7A2L, TTYH3, CMTM4, MSH2, TMEM214, C2orf72, COMT, FDFT1, NDUFS8, TJP2, SPATS2L, RCC1, GADD45GIP1, ASPH, DMTN, PTTG1IP, ADK, XPO5, VAMP3, MTTP, DCTPP1, CHMP3, ZFR, SNX3, IQGAP2, ACTR1A, UTP18, SNRPG, RRP1B, MRPS23, PMPCB, ABHD10, FKBP5, FTO, XPO1, STX7, COG4, KIAA0319L, CLPX, IBA57, NCEH1, RHOB, MMAB, STK4, ADAR, ZC3H14, TMT1A, QTRT1, ME2, TUBA1C, PIP4P1, NCLN, NDRG2, CPD, FAM114A1, GCLM, STX10, ATP5MG, CDK5RAP3, EBNA1BP2, COX4I1, TSPAN14, ECE1, YTHDF2, HUWE1, GRHPR, STX6, CBX5, RIOX1, DLST, CHORDC1, IFNGR1, NUP153, SORD, GALE, SCAMP3, PDXP, GOSR2, SNRPD3, RFC3, SLC35B2, G3BP2, COG7, IL6ST, MTCH1, AGPAT1, AP3B1, SEC31A, SH3BGRL3, EVA1A, MRPL14, RBM12, AP1AR, STX4, NCAPD2, P2RX4, TMED1, MTA2, SEC61G, CASP8, MRPS31, SEC13, CKAP4, IDE, TMCO1, EIF2B1, TNFRSF19, HLA-C, DDA1, TIMM23, XRN2, PCYT2, GNL3, ASL, SMARCC1, PLSCR3, EMC2, PTK7, OCIAD1, KYAT3, SQLE, CYP51A1, DERL1, MRPS34, CARS2, MAVS, MRPS7, MAPK3, SART3, MRPL45, PMPCA, TOMM20, PYCR2, AUP1, GIGYF2, GAPVD1, RPLP2, CSNK2B, RAB14, COLGALT1, OSBP, ANXA7, RRS1, ARMCX3, AGT, GASK1B, WDR12, LTA4H, MRPL17, NIFK, SLC7A2, AP3S1, TACO1, BAX, CXADR, TMEM123, RALA, TXNDC9, NUDCD2, NXF1, SRPRB, PSMD1, EIF4B, RNASEH2A, YIPF3, ADSL, VPS4A, ZDHHC20, NSFL1C, HACD3, EIF4A2, PHF5A, TK1, HEBP1, VAMP4, SCYL1, TFG, CTPS1, FXR1, IFITM3, NDUFB7, LYAR, MYH10, EMG1, LSS, MRPS18B, SUB1, ACADS, TMEM134, SLC30A1, TSNAX, DCTN1, BET1L, MRPL51, GOLPH3, HPN, PERP, STOML2, LRRC1, BST2, DNAJC5, CHMP5, UBR4, ZC3HAV1, AAMDC, DNAJB11, RPRD1A, SLC1A5, TRAPPC3, TMT1B, CD151, MSH6, SLC38A2, SNAP23, CD7, PIR, ASGR1, MTDH, SCARB1, SHPK, PNO1, SFT2D3, MBLAC2, ERLIN2, UBFD1, MRPL27, UBE2O, PLPBP, DDX21, NOP16, KYNU, FARSB, NDUFA5, UQCC2, CORO1B, EPPK1, RPL7L1, SRRM2, MCAT, CD74, POLDIP2, ANAPC7, CD2BP2, RAB21, RFFL, SERINC3, UROD, ASNS, PCM1, NUBP1, RNF167, SMC4, NACA, GSTT1, YIF1A, MLEC, TPM4, TNFRSF10B, CWC15, RNF114, NDUFB10, PAK2, NDUFV1, FAM162A, SDF2L1, KDF1, PCYOX1, DNPH1, CARHSP1, RBX1, FUNDC2, TIMCC, GOLIM4, PYGL, MPC1, MAP2K4, TRMT112, MRPS25, NTMT1, GCSH, SF3B1, GPS1, SRSF10, NDRG1, PREB, GPC3, LSM2, POLR1D, PAFAH1B1, MT1G, MPG, ACSL3, PIH1D1, CSNK2A2, COPS2, PTPA, TFRC, C1QBP, PLSCR1, PDHX, PTGFRN, TOP2A, CFL2, CEACAM1, POLE3, MRPS9, PSMG2, NFS1, KRR1, ATP6V1A, SLC35F6, PDIA5, TMED4, HMGB3, EIF3K, HSD17B11, PI4K2A, TRIM25, SCARB2, CTDSP1, SMC3, EXOSC10, NPC1, CFAP20, OSTC, TOR1AIP1, CYSRT1, STX8, SPRED2, MCTS1, GTPBP4, GNG5, MAPRE2, TUBG1, MTHFS, CAND1, NDUFS7, PSMF1, DDX19A, F11R, AP1S1, PVR, NDUFS2, APOE, VAMP8, MARCKS, PSEN1, MRPL53, SCO1, REEP6, ERGIC2, SAMHD1, NOL7, IGSF1, RIF1, CD46, DSG2, RCOR1, MTHFD1L, RPL35A, DDX27, SPCS2, PRXL2A, STX12, CYBA, RRP1, PTGR1, TNFRSF10A, CKAP5, PRNP, PYGB, EBAG9, EPCAM, POLR2E, SNRPC, BDH1, CYB5B, RRM1, GNAS, RAP2B, SERPINB6, COX6C, NIP7, EDF1, AMBP, ENOPH1, ANPEP, SQOR, NDUFS3, SLC23A2, NDUFV2, RANBP3, NELFA, SCAMP4, GRPEL1, IGF2BP2, HM13, MRPS15, P3H1, REEP5, FTL, MACROH2A2, TFPI, MGME1, SMARCA4, ATXN10, ABCE1, AIP, VAMP5, LSM12, CHMP1B, CHMP6, SLC39A14, PCYT1A, YBX1, SNRNP200, DENR, NDUFA2, NSMCE1, FUT6, PEX13, CHCHD6, QKI, SRSF4, LMO7, PTBP3, GGT1, KPNA3, RMDN3, PELP1, PON2, METAP2, BAG6, CLCN2, FUS, POLR1C, MRPL15, DAP3, NAE1, WDR5, STK24, STX5, ASGR2, CD9, PPAT, TRMT10C, CADM4, STOM, GK, PLXNB2, TM4SF5, SRXN1, KPNA6, SCAMP2, RPIA, EHBP1, PITPNB, HCFC1, SLC44A1, EPRS1, PI4K2B, SMIM24, PALM, ACAD9, FLOT2, COPZ1, RAB2A, CHST13, NCBP2, NOC2L, GOLGA7, TMX1, CIAPIN1, HSPBP1, GOSR1, ATP5PD, TSPAN9, BYSL, SYNGR2, WDR74, ACAA1, GOLGB1, EIF1AX, NCBP1, HNRNPUL1, CYP27A1, ATP5MF, ARF6, TMEM59, SPCS3, MRPL24, GPX2, NUP98, RPS27L, USP39, NARS1, VBP1, CLDN1, AIF1L, CLASP1, RELL1, NPM3, PPP2R5D, BCAS2, SLC16A3, UGT2B7, CLPP, MCM2, RRM2, BCAM, COX20, YME1L1, CAPZA2, SRP19, ATP6V1H, CISD2, SRM, TMED9, TMEM97, CLDN6, PPT1, UGT2A3, LGALS1, SPRYD7, RABGGTB, CANX, CST3, MRPL46, AIMP2, COPS4, HNRNPUL2, ACAA2, RBBP9, AGFG1, ADAM10, MRPL47, RABAC1, FLOT1, RER1, ERGIC3, SSRP1, CARM1, DUS3L, MGST2, MRPL11, MYADM, AGXT, MCM3, NAA50, PPP1CB, TSLIG3B, RFC5, SKP1, CEMIP2, PRKACA, RANBP2, GPX1, CRIP2, SPRY4, TRIM33, JAG1, HGD, RAVER1, DBNL, PAFAH1B3, SNRPN, SERINC1, DAG1, LMBRD1, DERA, AARS2, TTC1, YTHDF1, YLPM1, MBNL3, GIPC1, EXOSC5, PDHB, HSD17B2, EIF1, NAA15, MPZL1, SUPT4H1, SLC1A4, SMIM1, LAPTM4A, PUS7, CHD4, IARS1, ARFIP2, MARVELD3, ISOC2, PTPMT1, UBE2L3, PDXDC1, MYDGF, ARL6IP5, MRPS16, IPO9, CYRIB, COPA, DDX56, AKAP8, TBCB, PLRG1, FUBP3, NDUFA10, PFN2

Column: 41467_2026_72237_MOESM2_ESM.xlsx-Lipidated_proteins-Unnamed_6
Genes (615): REEP5, ANAPC7, MRPS18B, PYGB, NEBL, PUM3, PYGL, NUDCD2, TBC1D4, LSM2, ARHGAP1, STX10, ACOX1, TTLL12, NXF1, FUT6, CWC15, CHD4, MRPL47, CLASP1, MGST1, PTK7, SEC63, MTDH, RPL35A, ILKAP, AP1AR, RBM12, STX6, BDH1, NFS1, EPHX1, NUP98, MTTP, KRR1, PDXP, EMG1, NDUFA5, CDK5RAP3, ACOT8, UNC45A, CLDN1, FARSB, PIH1D1, CASP7, TMX1, MTCH1, CYSRT1, ECPAS, RIOX1, ACTR1A, CSNK2B, YBX1, MGMT, HCFC1, RFC4, YTHDF1, STK4, EVA1A, GNA13, SMU1, HPN, FLOT2, PAFAH1B3, MRPL51, ATP6V1H, ST6GAL1, AUP1, RPS15, SRPRB, ISOC2, PMPCA, EEF1E1, AP1S1, IQGAP2, MAGT1, LGALS1, ME2, GSTT1, MRPL21, TOMM20, LSM12, MPZL1, EBNA1BP2, PCYOX1, TUBG1, ATP2A2, COX20, NTMT1, AIF1L, STX7, DAG1, RAVER1, MRPS23, CST3, MTX1, SEC61G, UNG, YLPM1, GPX2, CD63, ARL2, GOSR1, HSD17B11, FUS, PTGFRN, PRXL2A, MRPL17, UBE2G2, PALM, KPNA6, HACD3, TMT1A, CD74, SNRPC, DERA, AHCYL1, CRIP2, IGF2BP2, PLOD1, SLC39A4, BCAS2, NAA15, SRRM2, MARCKS, CFAP20, MAPK3, NDUFB7, RRS1, USP39, SRSF4, SLC35F6, FDFT1, PTPA, RAB2A, MRPL13, JAG1, GDAP1, DSG2, GOLGB1, RSL24D1, EIF4A2, TK1, DUS3L, SPRYD7, IARS1, PAK2, SFT2D3, NUDT8, MRPL15, CYC1, SNRPE, MRPS15, KIAA2013, FUBP3, SMARCC1, TMEM123, RFC5, ADAR, NARS1, PPP2CA, ALDH6A1, DDX21, RTN3, ATP6V1C1, CHMP5, ARFIP2, SLC23A2, SUPT4H1, HSD17B12, CLPB, MRPL44, TUBA1C, PDHB, CKAP4, CARM1, FNTA, TFG, ACADS, CISD2, STX8, COX6C, CLNS1A, COPS4, CEACAM1, GIGYF2, SCARB1, HINT2, SPATS2L, SLC1A5, NDRG2, PLXNB2, AKAP8, EXOSC5, FKBP5, ATP5PD, ACSL3, TSNAX, DDX27, NSMCE1, NDUFAF3, CSNK2A2, MTA2, NAP1L4, NPM3, CD9, PSMG2, NCLN, MRPS31, SRXN1, SDF2L1, PI4K2A, SNX3, GPX1, SHPK, TUBB2A, NDUFAF7, EIF2B1, MAP2K4, YIPF3, ATXN10, EIF3G, OCIAD1, STOML2, ERLIN2, BCAM, IBA57, ASGR2, RANBP3, CARS2, NDUFS3, CLDN6, CYP27A1, DLG1, RRP1, MRPL14, WDR12, CYB5B, HLA-C, PELP1, CKAP5, PPP1CB, COMT, WDR74, GGH, SAMHD1, NDUFB9, SRPK1, ARF6, ADPRS, IFITM3, TJP2, CCAR2, G3BP2, RNF114, NACA, MRPS22, GRHPR, CYP51A1, VAMP5, COPA, PSME4, IFNGR1, SEC13, PSMB8, ASNS, MCM3, SMARCA4, NDUFS8, PHF5A, TFPI, MGME1, TMEM214, IPO9, MACROH2A2, ZFPL1, FRAS1, MVK, SEC31A, PMPCB, GCSH, NCAPD2, CHMP3, BAG6, NIP7, EIF4B, ADH6, NDUFV1, DCTN1, CLPX, POLR1G, DCTPP1, RER1, RHOB, MBLAC2, GK, VAMP3, ABI1, ASPH, PLRG1, MRPL24, NDUFS2, RIF1, ADRM1, MMAB, COPS2, MRPS7, HEBP1, PTRH2, PPT1, TIMCC, PTBP3, GOLGA7, YME1L1, TTYH3, TM4SF5, ACAA1, MTPN, CHCHD6, IWS1, LSS, SLC25A13, PPP1R12A, SRC, COLGALT1, CXADR, PTTG1IP, PIR, TMED9, XPO7, UNC119B, SYNGR2, EHBP1, ARFGEF2, GIPC1, RMDN3, AMBP, MCM7, RBX1, CDC42SE2, TMCO1, GLRX5, AGXT, BYSL, POLDIP3, IPO4, CAND1, GNAS, ASGR1, SART3, NDUFA10, LAPTM4A, COG4, PTGR1, LMBRD1, ALDH9A1, MPG, SQLE, PEX13, YIF1A, PEPD, CTSC, MTHFD1L, SERPINB6, DCPS, TRIM25, SDAD1, CUL4B, ARMCX3, SCAMP4, TACO1, RAP2B, PLPBP, MSH2, FTO, PCYT2, PCYT1A, POLB, SMIM1, MVD, TXNDC9, WDR5, FAM114A1, TOR1AIP1, RANBP2, SNRNP200, SPRY4, PTPMT1, KIAA0319L, TMT1B, APOE, NRAS, EXOSC10, AGT, BET1L, CTDSP1, GPD1L, RHOG, POLR2E, EIF2AK2, MYDGF, NSUN2, ADK, EEF1B2, ASAH1, SMC4, IGSF1, DDX56, DNPH1, AIP, GADD45GIP1, REEP6, SEC11A, RFC2, AUH, STUB1, CAPZA2, CHORDC1, MSH6, MLEC, PSMG1, LYAR, QKI, ATP5MF, BST2, FTL, TRMT10C, OSTC, TFRC, PSMD1, CANX, MRPL33, PPM1B, MAVS, HNRNPUL2, COPZ1, ABHD10, SNRPG, TRAPPC3, DMTN, FXR1, METAP2, NCEH1, SCAMP2, LTA4H, SCARB2, C1QBP, CTPS1, NIFK, TWF2, FAM162A, LSR, UQCC2, PI4K2B, GGT1, LMO7, STOM, GRPEL1, MBD3, MRPL53, RABAC1, TSFM, SQOR, CYP4F11, MRPL1, MRPL27, COX4I1, MRPL45, STK24, DAP3, SPCS2, ATXN2L, SLC5A6, TSPAN6, STX4, TESC, C2orf72, CDKN2AIP, HNRNPUL1, NAT14, EPRS1, AGFG1, CD7, SUB1, UBE2Z, FUNDC2, HMGB3, RBM17, PUS7, NELFA, POLR1D, TRIM33, TNFRSF19, NIT2, EIF3K, COG7, AARS2, NDUFV2, TSPAN9, UBE2O, TSPAN14, B4GAT1, PDHX, CHMP1B, PYCR2, SRM, RPS27L, XPO1, TOP2A, AP2A1, XPO5, PDXDC1, GNL3, ENOPH1, AIMP2, RABGGTB, MYH10, ARFIP1, LYRM7, GRSF1, AGPAT1, RAP2C, NDUFB10, NPC1, ATP6V1A, NAA50, PKLR, PDIA5, COX7A2L, PLLP, CARHSP1, EMC2, RNASEH2A, NDUFA2, POLE3, PPAT, MGST2, SNRPD3, PAFAH1B1, MCTS1, CASP3, PRRC1, SORT1, CLPP, SCYL1, EIF1, PNO1, SSRP1, BCCIP, TMBIM1, NDRG1, GOLIM4, CASP8, AAMDC, ERGIC3, TSLIG3B, TIMM23, HM13, MCM2, SLC38A2, DNAJC5, NCBP2, MRPS16, CIAPIN1, CD46, ZC3HAV1, RFC3, CEMIP2, UBFD1, VPS4A, HUWE1, MRPL46, NOC2L, PVR, SF3B1, MRPS34, GOLPH3, SNRPN, NOB1, NCBP1, XRN2, STARD10, KLC1, PFN2, SH3BGRL3, CHMP6, HSD17B2, KYAT3, STX12, YTHDF2, SNAP23, MRPL11, KPNA3, TRMT112, SCAMP3, PON2, CPD, CORO1B, ITGA6, UGT2A3, AP3S1, RAD50, FLOT1, PSMF1, PRKACA, RCC1, VAMP8, DDX47, MT-CO2, NDUFS7, MRPL19, MCAT, CD151, NOP16, TNFRSF10A

Column: 41467_2026_72237_MOESM2_ESM.xlsx-Lipidated_proteins-Unnamed_11
Genes (784): TNFRSF10A, RBX1, MVD, SDC1, HGD, SF3B1, ERLIN2, RCC1, NIFK, IWS1, PTCD3, SLC25A20, TIMCC, CNPY3, SCARB2, DDX42, PRP4K, PLSCR1, IGF2BP2, KRR1, MRPL33, ACAD9, VAMP3, CLCN2, ABCE1, SYNGR2, CD7, DERA, NAT14, EPCAM, DCUN1D5, RBM17, MCMBP, WDR5, GK, HSD17B11, PELP1, PAFAH1B1, PITPNB, KPNA6, CDKN2AIP, C1QBP, DNAJC5, PON2, CAND1, TXNDC9, SCAMP3, LSS, GFM1, STX8, MRPS27, HSD17B12, MTHFD1L, NDUFAF7, PIH1D1, PTRH2, ARMCX3, C2orf72, CASP8, NDUFB8, MRPS23, ZFR, XPO7, YIF1A, GDAP1, TSPAN9, NAXE, AARS2, DNPH1, MRPL1, HNRNPUL1, PRPSAP1, UNC119B, UNG, NPM3, COQ8A, STOML2, TTLL12, RRP36, FKBP5, TSPAN6, CST3, RER1, MRPS34, BYSL, KLC1, RBM12, MRPL15, SMC2, PCYOX1, KYAT3, CCDC43, CIAO1, POLDIP3, UGT2A3, TAF6, SLC23A2, SMC4, NUDCD2, GALE, STOM, TUBA1C, ABI1, AGFG2, SPATS2L, ASNS, AHCYL1, STRN, RAB14, ARFIP2, ARMC6, PCYT1A, WDR74, TBCB, MAVS, IPO9, PTPA, GGH, TBC1D4, ADSL, NOB1, FARP1, LSR, USP39, ATP5MG, BAG6, HSD17B2, POLR2H, RAB17, ATG4B, EPRS1, MARCKSL1, PSMG2, NDUFC2, COX6C, SAMHD1, IGSF1, MCCC2, ASRGL1, TNFRSF19, GGT1, HNRNPUL2, PUM3, MRPL19, TOMM20, POLR1G, MBLAC2, EBNA1BP2, SCAMP2, CLPB, ATP6V1C1, RO60, IBA57, NDUFA2, NOL7, ATXN2L, CHD4, CKAP5, MARVELD3, CD63, STX12, SRM, RPS15, MTDH, CENPV, PIP4P1, CEACAM1, MAPK13, METTL5, MRPS31, OSBP, PPP1R12A, RAD50, GPD1L, ASGR1, PMM2, EBAG9, PAK2, FAHD2A, VAMP8, SLC39A7, AGFG1, SPCS1, MTPN, YTHDF2, AGXT, EIF1AX, NIT2, G3BP2, AHNAK, RHOB, AGT, MRPL11, CXADR, PALM, MTTP, NUDT3, TSFM, AIMP2, ANKS1A, GOLPH3, ASL, GNG5, MT1G, VPS26A, NDUFV1, NAA15, CLDN6, MRPL48, RRM2, NDRG1, TM4SF5, MAP2K4, GADD45GIP1, MRPL17, COG4, LMBRD1, YAP1, MCM2, ERGIC2, REEP6, MYDGF, METTL3, GTPBP4, CORO1B, RMDN3, EPHX1, PVR, RSL24D1, EXOSC10, TSNAX, RNF114, TUBB2A, UBFD1, SLC44A1, MPHOSPH6, ZMPSTE24, HM13, RIOX1, UTP18, PIR, POLB, CFAP20, NRAS, ADH6, DSG2, CD46, DUS3L, MRPL44, NDUFS2, TRMT112, PDS5A, VMA12, SLC38A2, ATXN10, NCAPD2, NEBL, MAK16, SRC, ZFPL1, ECPAS, CTDSP1, SPCS2, TIMM22, CCAR2, SH3BGRL3, ADAM10, CKAP4, TMCO1, PKLR, RALA, GOLIM4, FLOT1, DDX56, SORD, RRS1, HACD3, SQOR, FAM114A1, POLR1D, DDX27, SEC63, SCARB1, NXF1, CLPX, SNRNP200, SCYL1, FXR1, CASP7, UQCC2, TSLIG3B, PPAT, ZC3H18, TMEM214, UBR4, RIF1, MRPL14, ACTR1A, IFITM3, SLC25A15, NUP153, RAB6A, ABHD10, TMED9, SART3, SLC25A22, TMBIM1, PPP2R5D, HUWE1, HLA-C, SNAP23, CUL4B, CYP51A1, SRRM2, RPRD1A, FGG, FDFT1, GNL3, COPS4, NFS1, AP1AR, ADK, NAE1, STARD10, ZNF195, CD9, POLE3, XPO1, TWF2, PCYT2, MGST2, MACROH2A2, SLC1A5, H2AZ2, NSFL1C, MRPS12, RCC1L, ACAA1, RFFL, RRP1, ATL2, NIP7, YBX1, MYH10, STX6, SFXN3, ACAA2, SRSF10, NCLN, PPID, AUP1, SMC3, BST2, EIF2A, POLDIP2, RABGGTB, PTGFRN, SEH1L, CHMP3, GIPC1, UBE2Z, MRPS16, SDF2L1, MRPS9, QKI, ZGPAT, LGALS2, KIAA0319L, SQLE, PPP1CB, NDUFS7, FARSB, SPRY1, PSMD1, COPS2, P3H1, MRPS25, ANPEP, UBE2K, EPPK1, NOC2L, PDIA5, CWC15, SLC30A1, TOR1AIP1, PPM1B, NDUFB9, PTGR1, ARHGAP1, GPX1, PI4K2A, EIF2B1, NUP98, MCAT, CTNNA1, TXLNA, NDUFS8, PAFAH1B3, DAP3, RPL35A, SFT2D3, SMU1, STX4, PNPT1, LAPTM4A, EMG1, PDHB, TFPI, SRXN1, GRPEL1, TK1, LYAR, ATP2A2, RFC3, DPM1, IQGAP2, ME2, LMO7, DDX47, FBLL1, CD151, IFNGR1, CYRIB, COBLL1, EVA1A, CARS2, ARFGEF2, SLC35B2, SERPINB6, DENR, PDXP, PPT1, JAG1, STK24, EXOSC5, COX4I1, ANAPC7, TFG, AIF1L, GPS1, SNRPA, SSRP1, RFC4, HINT2, YTHDF1, PTK7, PSMG1, SMARCC1, SHPK, GSTT1, GPX2, UBE2O, FTO, MAT1A, KDF1, HPN, PMPCA, AMBP, PYCR2, NOP16, PDXDC1, RFC5, NDUFV2, PSME4, CASP3, STX10, QTRT1, TMEM123, RHOG, MPZL1, PNO1, AP1S1, MSH2, ADRM1, STX5, EIF4B, PSMF1, SLC1A4, CD2AP, B4GAT1, COPA, DCTPP1, FLOT2, GNA13, LSM12, PCM1, MRPL24, SORT1, TOP2A, MCM6, SNX3, MRTO4, CDK5RAP3, AP3S1, POLR2E, NDUFS3, SPRY4, MRPS18B, SEC31A, PLOD3, CLASP1, GOLGB1, RHOT2, NACA, EMC2, SRSF4, FTL, NDUFAF3, KPNA3, XRN2, CCDC22, NAP1L4, NARS1, SMARCA5, OGFR, PLRG1, ISOC2, MRPL46, NPC1, RBBP9, MAP1LC3B, PSMB2, CHMP5, NDRG2, SNRPG, FNTA, GIGYF2, MGME1, MAGT1, CAPZA2, TRIM33, GASK1B, ITGA6, CMTM4, PIN4, PRXL2A, SNRPC, MRPL27, PLLP, PEX13, CARHSP1, MVK, SLC35E1, PEPD, IPO4, COPZ1, GCLM, LGALS1, TMX1, MCM3, ASPH, MTA2, PLSCR3, RRP1B, MRPS7, SNRPD3, MRPL21, LANCL1, SNRPE, COLGALT1, TIMM23, RANBP3, COG7, TRIM25, NCBP2, MRPS15, NSUN2, NCBP1, SURF4, MAPK3, PYGL, SCAMP4, STX7, MLEC, HMGB3, CYP27A1, AIP, NDUFA10, UROD, EHBP1, TJP2, DCPS, STUB1, PTBP3, TMED1, DNAJB11, OCIAD1, UNC45A, AP2A1, RAVER1, PLXNB2, TUBG1, CRIP2, CSTF2, RCL1, EPB41L2, RNPEP, TTYH3, TACO1, PHF5A, PLPBP, EIF3K, CD74, DDX21, CHCHD6, NUDT8, ASGR2, NDUFB10, MRPL45, VTA1, MMAB, AKAP8, EPS15L1, PYGB, SUPT4H1, ZC3H14, AP2S1, FN3KRP, SNRPN, GOLGA7, TFRC, SCD, NTPCR, CYC1, MTX1, TRAPPC3, HCFC1, SLC35F6, SEC13, AUH, PI4K2B, COMT, CYBA, RAP2C, FUT6, KIAA2013, PEG3, AP3B1, TSPAN14, DCTN1, ZNF326, SPRED2, MRPL47, GCLC, FUBP3, RAB2A, RTN3, MRPL51, PDHX, ZDHHC20, DDX19A, RNASEH2A, CYB5B, AGPAT1, ADAR, SUB1, TRMT10C, RPS27L, SDAD1, ATP6V1H, APOE, PDPK1, DPM3, SRPRB, CSNK2A2, AAMDC, MTCH1, YLPM1, NAA50, NDUFA5, ATP5PD, ST6GAL1, CLDN1, CIAPIN1, SHTN1, POLR1C, ATP1B1, METAP2, ARL6IP1, NHP2, MSH6, MCTS1, CLPP, SEC61G, RDH14, SERINC3, RABAC1, UPF1, PREB, CELF1, IARS1, CPD, PLOD1, PUS7, PDCD11, CTSC, IDE, BCAS2, F11R, PSMB8, HINT3, NUBP1, ATP6V1A, EIF1, ADPRS, NCEH1, SLC7A5, NRF1, ACSL3, CDC42SE2, MAD2L1, COX7A2L, NTMT1, GRSF1, EIF4A2, CHMP6, CHORDC1, SMIM1, SFXN4, STK4, IPO7, ACADS, PPME1, SPRYD7, COPS7B, TWF1, GNA11, TMEM97, GBF1, GNAS, PPP2CA, EIF2AK2, PPP2R1B, VPS4A, MGST1, NCOA5, ATP5MF, HACL2, CYSRT1, XPO5, ANXA7, NSMCE1, VAMP5, SRPK1, ERGIC3, ALDH6A1, LITAF, ZC3HAV1, SMIM24, FAM162A, PFN2, LTA4H, PTTG1IP, GRHPR, GOLT1B, ILKAP, PMPCB, RFC2, ZNF207, DDX1, MCM7, WDR12, BET1L, CTPS1, TMT1B, RANBP2, HSPBP1, GOSR2, MRPL58, COIL, GAPVD1, EIF3G, GOSR1, TNFRSF10B, SLC5A6, FUS, MRPL53, NUMB, MYG1, MGMT, DMTN, CEMIP2, SKP1, BCAM

Column: 41467_2026_72237_MOESM2_ESM.xlsx-Lipidated_proteins-Unnamed_16
Genes (706): TFRC, AKAP8, NDUFB10, BCAM, HCFC1, SCARB2, TSPAN6, NARS1, CD151, MTPN, VPS4A, CLPB, EIF2A, RRP1, PI4K2B, B4GAT1, NDUFV2, ILKAP, TWF2, AHCYL1, RABAC1, MTA2, GRPEL1, SLC39A7, RPL35A, ALDH9A1, MSH6, RAB21, NPC1, NDUFV1, SYNGR2, MAGT1, MLEC, NUP43, AUH, RCOR1, AP2A1, PHF5A, DERL1, HPN, BET1L, RRM2, ARFGEF2, LTA4H, PITPNB, RALA, NCBP1, SPATS2L, COPS4, SMC3, TUBB2A, GBF1, NDRG1, ADK, RFC4, IQGAP2, AGFG1, PSMG2, FUT6, CPD, BAG6, CKAP5, TMT1A, TK1, KIAA2013, CSTF2, PVR, NOC2L, SAMHD1, SPCS2, GCLM, TSLIG3B, ADRM1, CUL4B, RBM17, STX10, PYCR2, MCM7, RPIA, ASGR2, RAD50, ISOC2, RNF114, SUB1, RAVER1, MARVELD3, CXADR, PCYT1A, STX6, DHX9, NCEH1, SRRM2, CAMK2D, SLC7A5, NDUFS7, POLE3, SMIM1, MRPS34, EBAG9, MCM6, MYADM, IPO4, SLC35E1, SLC25A20, STX8, PSMF1, UNC45A, MBNL3, SLC38A2, IARS1, CTNNA1, TSPAN14, MCAT, COG4, YTHDF2, UQCC2, PLOD1, EPRS1, MRPS30, CAND1, RHOB, P2RX4, MCTS1, MGMT, ABHD10, NXF1, ARFIP2, CCAR2, ARHGAP1, HSD17B11, MSH2, MGME1, ANPEP, HMGB3, UPF1, ABI1, TMEM123, XPO1, CHRAC1, FARSB, ASRGL1, CLCN2, RIF1, BYSL, PPP1CB, RPF2, CDK5RAP3, QKI, RGN, ERLIN2, GCLC, TOP2A, WDR77, IDE, RMDN3, POLR1D, RTN3, SRSF10, SDF2L1, PDIA5, SRC, MRPL14, PMPCA, MRPL47, MRPL21, MRPS25, TACO1, STOML2, ANAPC7, NDUFB4, PPID, RER1, AAMDC, IFNGR1, YBX1, RRAS2, ACADS, NAA50, ACAA1, POLR2E, PYGB, COX4I1, SEC63, ADD1, GIGYF2, TRIM25, FUNDC2, GOLIM4, SQOR, HNRNPUL2, RABGGTB, F11R, PTGFRN, HLA-C, CHMP6, QTRT1, DDI2, SCAMP3, CKAP4, SEH1L, PDHX, TM4SF5, GAA, NUP98, LYAR, NTPCR, DDX19A, MCM3, MCM2, NELFA, SLC5A6, MRPS16, FGG, ATL2, AIMP2, PTPA, ACTR1A, NAXE, MRPL51, DHFR, SCYL1, ARMC6, AGFG2, CASP3, SHPK, UTP18, PAFAH1B3, SPRYD7, VAMP5, DDX1, CMTM4, SUPT4H1, CD7, ABCE1, DMTN, CSNK2B, GOLT1B, ERGIC3, CFAP20, NDUFB9, COG7, MTX1, ATP6V1C1, EPPK1, CD46, CCDC43, AP3D1, ACSL3, ARL6IP5, YIPF3, SPRY4, SLC23A2, METTL5, GNA13, SLC44A1, ZDHHC20, TBCB, HACD3, NUDT8, RHOT2, LSR, EMC2, TRMT112, GALE, ATXN2L, SLC25A15, MRPL19, TIMM22, DAP3, PPP1R12A, OSTC, TRAPPC3, STX4, GALNT2, ANKS1A, COX6C, CYP51A1, TFPI, TMEM97, TMEM59, HSD17B2, DERA, BET1, MCCC2, GGH, DUS3L, NCBP2, COPZ1, DUSP3, CLDN6, SRSF4, MYO1B, MRPS31, SORT1, MYDGF, PRNP, WDR12, VAMP3, AARS2, FKBP5, SLC35F6, CORO1B, LMBRD1, ATP5MF, RBM12, CTDSP1, MYH10, POLR1G, SLC1A5, XPO7, NSUN2, VAMP8, AGT, STK4, GNL3, MTDH, GGT1, NDUFS8, XPO5, RFC5, AP1AR, NEU1, TFG, PLRG1, CLPX, EIF3G, YME1L1, SGPL1, EXOSC5, COMT, PSMD1, CENPV, MRPL15, ACAA2, NDUFA5, MRPL45, GADD45GIP1, PAK2, UBFD1, TPM4, EIF1, ZFR, PRPF8, PUS7, SRPK1, GASK1B, MVD, STX7, ATXN10, EIF4A2, UNC119B, KRR1, LGALS1, NOB1, NAA15, NCLN, AP1S1, PRXL2A, ZMPSTE24, TIMM23, PYGL, CTSC, SMU1, CLDN1, PDS5A, MAD2L1, MBLAC2, EVA1A, HM13, MRPS18B, STX12, ATP6V1H, MRPL2, PPAT, STK24, PPP2CA, SRXN1, LAPTM4A, SEC13, MACROH2A2, SRPRB, NDUFA2, SNRPC, TOMM20, AIP, NHP2, CLPP, SORD, SNRNP200, CEMIP2, TMED9, PTBP3, SLC35B2, SCAMP2, SMARCC1, COX7A2L, PCYT2, TSFM, GPX2, SPCS1, CMC1, RAB17, CHMP3, FUBP3, SLC25A22, NNT, PDXP, ADAR, P3H1, TMED1, CYB5B, TOR1AIP1, DPM1, GPX1, SMARCA5, DDX47, PNO1, MPC1, SF3B1, SCARB1, FAM114A1, TSPAN3, CD9, CTPS1, PSME4, CASP7, KDF1, DLST, CYP27A1, IGF2BP2, ASNS, TBC1D4, SFT2D3, ZW10, SLC1A4, ATP2A2, FLOT2, KYAT3, ATP1B1, SNRPD3, AUP1, KLC1, TXNDC9, SPRY1, RPS27L, CCDC22, GRHPR, TNFRSF10A, TRMT10C, MAT1A, MMAB, NDUFAF3, NUP210, RAB2A, PPM1B, TIMCC, IGSF1, MRPL44, NDUFS2, FMO5, MRPS15, EIF4B, RSL24D1, IFITM3, C1QBP, RHOG, GNG5, ARL6IP1, NCOA5, RBX1, GRSF1, OSBP, JAG1, MZT2A, DSG2, AGPAT1, COPS2, G3BP2, GOLGB1, PI4K2A, PPP2R1B, CD74, TMCO1, AMBP, STARD10, ADH6, LSS, DENR, ASGR1, GPS1, DNAJC5, MRPL53, MTTP, TUBA1C, PLSCR3, PMM2, GIPC1, PTK7, PFN2, FNTA, TMBIM1, PON2, RELL1, TMED4, PSMG1, ALDH6A1, IPO9, WDR74, NTMT1, PAFAH1B1, GTPBP4, TMT1B, CYBA, KPNA6, ATP5PD, NPM3, FAHD2A, HUWE1, CHD4, RBBP9, SNRPN, RANBP3, PCM1, APOE, SMC4, USP39, EPHX1, PMPCB, STOM, ECPAS, PIP4P1, YLPM1, CARM1, SNRPE, HNRNPUL1, FAM162A, CYSRT1, PELP1, SRM, MAPK3, PSMB2, CHMP5, MTHFS, C2orf72, ENOPH1, KYNU, CRIP2, SEC61G, UBE2O, YIF1A, DCTPP1, NDUFA10, UGT2A3, UBE2Z, SLC16A3, HGD, YTHDF1, XRN2, FUS, ASL, TRIM33, FXR1, COLGALT1, PTCD1, DDX21, RAB14, NUDCD2, DDX27, RFC2, GOLGA7, LSM12, MRPL13, EMG1, SERPINB6, ADAM10, TTLL12, PTGR1, MGST2, CHORDC1, ASPH, IBA57, RAB6A, EHBP1, NIT2, PALM, NEBL, GOLPH3, UBR4, TMEM214, ME2, CHCHD6, PPT1, MT1G, FLOT1, MGST1, SPRED2, TMX2, TSNAX, EIF2B1, TTYH3, EBNA1BP2, OCIAD1, KIF1A, SEC31A, PNPT1, DDX56, SLC7A2, CIAPIN1, NCAPD2, ST6GAL1, NSMCE1, GNB2, MRPS7, SFXN3, CAPZA2, TRA2A, NAE1, EIF1AX, PTRH2, MRPL46, SNX3, DNAJB11, DNPH1, RRS1, SART3, SLC25A13, TJP2, GK, MRPS23, ZC3H18, NOP16, PSMB8, DCTN1, PLPBP, CDKN2AIP, MRPL27, AP3S1, NACA, BCAS2, PPME1, GOSR2, TMEM134, CD63, NFS1, ARMCX3, CARS2, NRAS, MAVS, RCC1, LMO7, MRPL24, JTB, GNAS, SCAMP4, SLC30A1, FTL, CST3, PDXDC1, MRPL11, EPCAM, MTHFD1L, PLOD3, CYP2W1, CDC42SE2, PCYOX1, GOSR1, HBA1, MAT2B, SNAP23, ATP6V1A, ADPRS, PKLR, PIR, NDRG2, PEPD, TNFRSF19, REEP6, HACL2, RANBP2, RNASEH2A, RFC3, FDFT1, PDHB, KIAA0319L, CLASP1, EXOSC10, ACAD9, SERINC1, SQLE, STUB1, RPS15, TMEM205, MAPRE2, BST2, MRPL17, SSRP1, PTTG1IP, FTO, SH3BGRL3, COPA, ERGIC2, NIFK, TUBG1, H2AZ2, SPCS3, TSPAN9

Column: 41467_2026_72237_MOESM3_ESM.xlsx-Sheet1-Unnamed_1
Genes (593): GOSR2, RFC4, YLPM1, CASP3, TPM4, IPO4, CHMP5, PMM2, UBE2Z, CKAP4, YAP1, CDIPT, PPM1B, PLS3, SMC3, MCM2, DAG1, REEP6, MT-CO2, MAGT1, RRP1, HACD3, NHP2, DDX47, PMPCB, SNX3, FLOT2, TMX2, CISD2, GNA11, TTC1, MAT2B, LITAF, CNPY3, RTN3, RBM5, KYAT3, CASP7, SLC25A15, TSFM, NUDT3, KYNU, ECPAS, TJP2, PTGFRN, PREB, VPS25, IMP3, CPSF2, MAIP1, MMAB, AP3D1, PLRG1, MTX1, TIMM22, GPC3, DNPH1, VPS53, DHX9, BCCIP, PUS10, UTP4, MPC1, NCEH1, PEG3, NCBP1, PNO1, SCO1, CD151, PPP1CB, ARF6, POLR1G, SCN2A, IGSF1, PLOD1, LACTB, OSTC, DLG1, TRA2A, QKI, SSRP1, GNPNAT1, XPO1, ACADS, GGT1, MTPN, FLOT1, MCAT, NEURL1, FARP1, CLPB, SPDYA, RRP36, ABCE1, TMT1A, NPM3, MTCH1, GPD1L, AIMP2, PHPT1, PRP4K, STX4, CLPP, RIF1, RO60, GOSR1, MCMBP, ZGPAT, CLDN1, GRSF1, TMED4, PIN4, SDC1, XPO5, ZW10, TWF1, TOP2A, SLC44A1, PUM3, SQOR, RRP12, RRM1, CRKL, NAT14, NOC2L, TACO1, ILKAP, TFCP2, COPZ1, RFC2, MYADM, SLC30A1, ALG5, GALE, CD63, UBE2O, BPNT2, ASNS, RSL24D1, IPO7, NIT2, SYMPK, PVR, HLA-C, GPX2, CLCN2, MAP2, NUP42, NXF1, HCFC1, CHMP6, CLPX, AGFG1, EMG1, DSG2, TIMM23, SRC, ADH6, RCC1L, NIP7, ATP5MG, COG7, PYGL, MTDH, GFM1, THOC1, HM13, ACAD9, DHFR, DCTD, STRN3, PNPT1, RFC1, PELP1, SCD, MAVS, SRRM2, ST6GAL1, SRP19, CELF1, GRHPR, C6orf58, SFXN4, VAMP4, RAP2B, ACSL3, GNB1, MSH6, RAB17, DCUN1D5, DPM1, EIF3K, PSMD1, CKAP5, TESC, EBNA1BP2, KRR1, PCNT, EDF1, RMDN3, TPP2, PTGR1, ASPH, CBX5, G3BP2, CD9, SCYL1, EHBP1, PSMG1, GMPPA, TAF8, TBL3, SF3B1, NAA15, MLEC, SUPT4H1, BET1, PTK7, PDIA5, CHMP3, UTP18, PHF5A, COPA, FUT6, CENPV, CASP8, SYNC, ATG4B, EIF3G, MCCC2, PEF1, COQ8A, COG4, BCAM, PTBP3, DDX1, HINT2, PKP2, DDA1, ZMPSTE24, STX6, ADK, GIPC1, MCM6, XPO7, PSMF1, COPS7B, COX6C, MGME1, P2RX4, CD7, SRPK1, MTA2, SHPK, NUBP1, TAF6, STX8, PTPA, NUMB, LSM12, MZT2A, TXLNA, RGN, ARL6IP5, ANXA7, PIR, TFB1M, GMPPB, AP3S1, CSNK2B, NDRG2, WDR77, RAB14, GGH, XRN2, WDR12, SEC13, ABI1, RPIA, PUS7, NPC1, TWF2, OSGEP, ZFR, PTCD3, SNRPD3, EIF1, RHOG, VBP1, ASGR1, NCOA5, UBFD1, RFC5, PARN, CKLF, ARF4, FKBP5, TMED9, MGMT, RHOB, CUL4B, PPP2R1A, NCBP2, PTCD1, ROMO1, PDPK1, RAB2A, MYDGF, LMO7, RELL1, AUP1, HMGB3, VAMP3, SPCS2, SCRIB, TAOK3, UBR4, STRN, H2AC25, KDF1, NELFA, NT5C3A, SLC31A2, SMIM1, JAG1, CARM1, SPCS3, MTHFS, PYGB, MSH2, FBLL1, COMT, NUDT8, YIPF3, VAMP5, LSR, AP3B1, RBX1, ACOT7, UPF1, CSN2, SLC1A4, MGST1, CCAR2, NDRG1, MBD3, BST2, MRPL58, SMC2, PLS1, H2AZ2, DUS3L, SRSF4, TBCB, TMT1B, HUWE1, RBM17, TSNAX, PSMG2, VPS4A, CYB5B, C1QBP, RCOR1, EIF2A, NUP43, LYRM7, GBF1, CAND1, RAB6A, CADM4, ADAR, UNG, CD2AP, KLC1, GSX1, GDAP1, NRF1, TFG, ECE1, NAA50, MYG1, HEBP1, ATXN10, AIP, MCM5, RFFL, ITPA, EEF1B2, SKP1, PEPD, DDI2, AIF1L, ADPRS, RALA, FXR1, PAK2, MRTO4, B3GALT4, SRPRB, PON2, MGST2, MCM7, RAB21, PLOD3, RRS1, PTH2, ARMC6, DERA, MCTS1, ACOT8, PYCR2, BCAS2, SPCS1, SGPL1, DBNL, GSTT1, COIL, HGD, SFXN3, BDH1, GNA13, TOMM20, RPF2, IPO9, AP2S1, PCM1, REEP5, TMX1, RRP1B, MCM3, PERP, ARL15, DENR, AGFG2, PEX13, STOM, UQCC2, POLR1D, UBE2K, SMNDC1, ARFGEF2, FUBP3, COX20, IDE, SURF4, PPME1, FNTA, MAK16, FMO5, YIF1A, TMCO1, STX12, NOB1, PRRC1, COPS4, JTB, LYAR, CSTF2, TFPI, STX10, PDCD11, NUP98, LSM2, AAR2, BNIP1, VAMP8, RTF2, NCLN, DCTN1, TMBIM1, RFC3, NTPCR, AKAP8, CIAO1, LRRC1, SMU1, GLRX5, BAG6, EPPK1, CRIP2, EVA1A, NFS1, ISOC2, POLDIP3, WDR74, TFRC, APOE, PALM, EMC2, CYRIB, SART3, HACL2, MPZL1, MYH10, RAP2C, PDS5A, F11R, COG1, BID, PPID, FRAS1, AP2A1, NSUN2, ZFPL1, VTA1, GLDC, PDS5B, P3H1, HINT3, RBBP9, ACOX1, CHD4, RCC1, FAHD1, FUS, TTC4, NEBL, DPM3, PAFAH1B1, OGFR, RCL1, SEC63, LSS, RHOT2, LMBRD1, ATP5PD, SNRPA, MBNL3, RER1, WDR5, DDAH2, STX5, GPX1, DERL1, PLLP, ALG1, PTTG1, BET1L, FTO, BAX, SARDH, ARL2, CWC15, RBP2, STX7, NTMT1, UFC1, NUP88, ITM2B, PSME4, PPT1, DDX42, ADD1, DDX27, KIF1A, IWS1, RAD50, AP1AR, GAA, CYCS, SMC4, RIOX1, TTYH3, ADRM1, COPS7A, ASAH1, TMED1, STUB1, CARF, STK4, EPCAM, GCSH, RRAS2, DDX56, RBM12, POLR1C, GNL3, OSBP, MYO1B, STK24, SRXN1, AMBP, RDH14, LEMD2, AAMDC, ASGR2, MT1G, DDX21, NOP16, NMD3, PPP1R12A, DCPS, AP1S1
